Paper: PMC10823137
Source: Rummagene, which extracts columns of genes from supplementary tables. Genes are given as human symbols even where the study used another organism, and not in the table's order.

Column: main.nxml-Table_1-Upregulated
Genes (20): CXCL5, CCL5, COL2A1, SOX9, PF4, CSF2, CXCL12, BMP6, ACAN, BMP2, IL1A, CCL20, BMP4, CCL2, IL4, TGFB1, IL1B, CXCL8, CSF3, IL6

Column: main.nxml-Table_2-Upregulated
Genes (22): WNT7A, IL1A, MMP1, CXCL5, MMP2, TNF, ADAMTS13, IL17A, ADAMTS8, IL1B, CSF3, CXCL12, BMP4, TIMP1, ADAMTS1, CCL2, MMP14, CCL5, CCL20, IL6, BMP6, MMP13

Column: main.nxml-Table_3-Upregulated
Genes (19): CCL5, SOX9, CCL20, IL1A, BMP2, MMP1, CSF2, CCL2, CSF3, PF4, IL4, CXCL5, MMP13, BMP4, IL6, ACAN, ADAMTS13, CXCL12, IL1B
